Paper: PMC12689423
Gene lists read by software from the paper's tables and supplementary files (Rummagene). Names were converted to human gene symbols, whatever the organism studied; row order is not kept.

Column: 10038_2025_1403_MOESM7_ESM.xlsx-J-insurance_188_genes_intron-Gene_symbol
Genes (186): CHAT RECQL4 NLRP3 CHRND MAP2K1 TNFRSF1A SCN4A GNPTAB COL4A4 TNNT1 GLA PHF6 GNE KAT6B C3 CFI DNM2 CLCN1 PGAP1 PIGK NEB DHCR7 SLC6A8 SLC17A5 HDAC8 HRAS MYF6 SCN1B ARSA ARID1B ASAH1 DOK7 NPC2 SAMHD1 NPC1 CD46 MAP2K2 SCN2A LRP4 CFH PIGM COL6A2 FUCA1 CFB KLHL40 DGKE THBD GFPT1 SMARCA4 PCDH19 PLN MVK CREBBP SMC1A RYR1 VMA21 COLQ MANBA GALC PIGN PSMB8 DMPK PIGW SMPD1 TPM2 RNASEH2C NAGA PIGQ PIGF MYL3 PPT1 PIGX SPEG PIGL PIGY PIGA RAI1 DMD HEXB RAPSN PIGS PGAP6 ZEB2 MYL2 MEFV SELENON SMARCE1 PIGZ KDM6A SCN1A AGA PIGB GATM ALG14 DPAGT1 EP300 MTM1 GABRG2 TNNI3 IDS COL6A1 TNFAIP3 CSRP3 RNASEH2B SLC2A1 TTN ADAR KMT2D RAD21 ATRX GBA1 EHMT1 LMX1B PREPL ALG2 PIGV BIN1 GLB1 PLEC PIGG CHRNA1 MAN2B1 MYBPC3 GPAA1 AGRN ACTA1 CHRNB1 BRAF TPM3 PIGC CHD7 MUSK KLHL41 TREX1 GNPTG MYH7 PSMB4 PGAP2 PSMA3 COL6A3 TPM1 SMARCB1 CCDC78 CFL2 RPS6KA3 ADA2 SMC3 ARID1A LMOD3 NSD1 GAA PIGU CTSA LIPA GAMT LAMP2 SOX11 IFIH1 NLRC4 TPP1 KRAS PSMB9 IDUA COL4A3 KBTBD13 POMP MPPE1 ACTC1 PGAP3 CHRNE COL4A5 GM2A PSTPIP1 CTNS TNNT2 PTPN11 PIGH NOD2 CNBP NIPBL HEXA PIGO LAMB2 PIGT RNASEH2A PIGP

Column: 10038_2025_1403_MOESM7_ESM.xlsx-ACMG_SF3_2_81_genes_intron-Gene_symbol
Genes (69): WT1 KCNQ1 FBN1 STK11 OTC MUTYH HNF1A MSH2 APC APOB MYH11 TNNC1 BAG3 SDHB SMAD4 NF2 TGFBR2 RYR2 MLH1 CALM1 MEN1 RBM20 SMAD3 MAX PMS2 FLNC TMEM127 TSC2 PKP2 COL3A1 VHL DSG2 RET TSC1 HFE PCSK9 ACVRL1 BMPR1A KCNH2 PRKAG2 RPE65 CALM2 CALM3 TTR TRDN TMEM43 LDLR CASQ2 TP53 BTD SDHAF2 ACTA2 SCN5A ENG DES SDHC CACNA1S TGFBR1 MSH6 PTEN BRCA1 RB1 DSC2 BRCA2 LMNA DSP ATP7B SDHD PALB2
